Paper: PMC6370792 (part 1 of 3)
Gene lists read by software from the paper's tables and supplementary files (Rummagene). Names were converted to human gene symbols, whatever the organism studied; row order is not kept.

Column: 41398_2019_402_MOESM4_ESM.xlsx-d_PA-Unnamed_13; 41398_2019_402_MOESM4_ESM.xlsx-d_PA-Unnamed_14
Caption: Supplementary Results: Most significant single variant associations (GWAS)
Genes (15): ARMC2, CACNA2D1, CBX3, HNRNPA2B1, MECOM, NFE2L3, NOC3L, PHF21B, PLCE1, RASA3, SASH1, SEMA6D, SLC12A3, TM4SF20, TNFAIP8

Column: 41398_2019_402_MOESM4_ESM.xlsx-e_DigSpan-Unnamed_13; 41398_2019_402_MOESM4_ESM.xlsx-e_DigSpan-Unnamed_14
Caption: Supplementary Results: Most significant single variant associations (GWAS)
Genes (9): CACNA1C, CDH13, DCC, KCNIP1, MS4A1, MS4A14, MS4A5, PTPRD, SORBS2

Column: 41398_2019_402_MOESM4_ESM.xlsx-f_RANdig-Unnamed_13; 41398_2019_402_MOESM4_ESM.xlsx-f_RANdig-Unnamed_14
Caption: Supplementary Results: Most significant single variant associations (GWAS)
Genes (11): CDH13, CEP85L, DNAJC25, DNAJC25-GNG10, FLT3, FRMD4A, LMF1, PLN, SH3RF3, SLC35F1, TSPEAR

Column: 41398_2019_402_MOESM4_ESM.xlsx-g_RANlet-Unnamed_13; 41398_2019_402_MOESM4_ESM.xlsx-g_RANlet-Unnamed_14
Caption: Supplementary Results: Most significant single variant associations (GWAS)
Genes (15): APOD, CADM2, ELMOD2, FGF14, FMN2, GPC5, LMF1, MYRIP, NEB, NKAIN2, NKAIN3, SLC35G3, SRGAP3, UNC45B, UROC1

Column: 41398_2019_402_MOESM8_ESM.xlsx-i_Biocarta_RAS_Pathway-Unnamed_1
Caption: Supplementary Results: most significant pathway-based associations
Genes (21): AKT1, BAD, BCL2L1, CASP9, CDC42, CHUK, HRAS, MAP2K1, MAPK3, NFKB1, PIK3CA, PIK3CG, PIK3R1, PLD1, RAC1, RAF1, RALA, RALBP1, RALGDS, RELA, RHOA

Column: 41398_2019_402_MOESM7_ESM.xlsx-a_WRead-Table_S9a_Top_gene-based_associations_p_0_05_detected_with_WRead
Caption: Supplementary Results: most significant gene-based associations
Genes (1058): AARS2, ABCB8, ABCC10, ABCC2, ABCF3, ABRAXAS2, ACAD8, ACADVL, ACKR1, ACOT13, ACP1, ACSF2, ACSF3, ACTN4, ACYP2, ADAM33, ADCYAP1R1, ADGRA3, ADGRL1, AFTPH, AGRP, AKAP10, AKAP6, AKIP1, ALG8, ALKAL2, ALKBH1, ALKBH2, AMDHD1, AMIGO3, ANGPTL3, ANKFN1, ANKRD11, ANKRD13B, ANKRD28, ANKRD37, ANKRD7, ANO5, ANTXR1, AP3S1, AP5Z1, APOA5, APOBEC2, ARFGEF2, ARFIP2, ARHGAP26, ARHGEF10, ARHGEF33, ARID3B, ARL2, ARL5A, ARL6IP1, ARMS2, ARSI, AS3MT, ASB17, ASF1B, ASIC3, ASPHD1, ASTN1, ASTN2, ATG12, ATIC, ATP1A1, ATP2B1, ATP2B4, ATP5MG, ATP5PB, ATP5PD, ATP6V0D1, ATP6V1C2, ATP8B3, ATP9A, ATP9B, B3GALT6, BAAT, BAG1, BAG2, BANF1, BAZ2B, BBS1, BBS7, BCAP29, BCAS1, BCCIP, BCL2L12, BDH1, BEGAIN, BID, BOLA2B, BORCS5, BORCS7, BTD, BTG4, BUD13, C10orf120, C11orf68, C11orf86, C16orf78, C17orf75, C19orf12, C19orf18, C1QTNF7, C1orf50, C21orf140, C2CD3, C2orf68, C4orf17, C4orf36, C6orf62, CA1, CA13, CA2, CA3, CACNB3, CACNG4, CADM3, CALB2, CALML6, CAND2, CANT1, CAPN12, CARD18, CARD6, CASP14, CAV1, CAV2, CBFB, CBS, CCDC12, CCDC136, CCDC15, CCDC166, CCDC172, CCDC178, CCDC62, CCDC85A, CCDC88C, CCK, CCL5, CCNA2, CCNYL1, CCP110, CCSAP, CD2AP, CD2BP2, CD3G, CD4, CD46, CD5, CD9, CDC42EP2, CDH10, CDH15, CDH18, CDH2, CDHR5, CDK5, CDS1, CEACAM21, CEP350, CERK, CES4A, CFAP157, CFAP46, CFAP74, CFAP96, CGB1, CGB2, CGB5, CGB8, CHAD, CHMP5, CHST11, CHST15, CHST2, CIAO1, CIB1, CIMIP6, CLDN16, CLDN19, CLDN7, CLEC12A, CLEC12B, CLEC1B, CLEC2A, CLEC2D, CLEC3A, CLK3, CLN5, CLN8, CLYBL, CMTM3, CMTM4, CMTR2, CNDP2, CNOT11, CNOT6L, CNPPD1, CNPY3, CNST, COL6A3, COMP, CORO1A, CORO7, CORO7-PAM16, COX6B2, COXFA4L2, CPN1, CR1L, CRHR2, CRNKL1, CRTAC1, CRTAM, CRTC1, CRY2, CSE1L, CSK, CST2, CST5, CTCF, CTDNEP1, CTNNA2, CTU2, CXCL10, CXCL11, CXCL13, CXCL2, CXCL3, CXXC4, CYB561, CYP1A1, CYP1A2, CYP26B1, DACT1, DARS1, DBX1, DCAF7, DCC, DCTPP1, DCUN1D2, DDX52, DEF8, DEGS1, DEK, DENND1A, DENR, DEPTOR, DHODH, DHRS13, DHRS7, DHRS7B, DHX32, DHX37, DHX38, DHX57, DIPK1A, DIS3, DLG4, DLK2, DLX2, DMP1, DNAH2, DNAJC15, DND1, DNHD1, DNMBP, DOCK6, DOCK7, DOCK9, DPF2, DR1, DRAP1, DRC3, DRC5, DRD4, DSC2, DSC3, DUS3L, DUS4L, DUSP14, DUSP16, DUSP5, DUXA, DVL2, DVL3, DYNC2I1, DYRK1A, DYRK2, DYTN, E2F5, EBF2, ECHDC1, ECHS1, EDC3, EEF1AKMT2, EFCAB6, EIF1AD, EIF2B5, EIF3A, EIF3K, EIF4E3, ELOVL6, ELOVL7, ELP5, ELP6, ENKUR, EPHA10, EPHB6, EPS8, ERICH4, ERMAP, ETV7, EVI5, EVPLL, FAM111A, FAM163A, FAM167A, FAM171A1, FAM187B, FAM228B, FAM43A, FAM53B, FAM81A, FAM89B, FASTK, FASTKD2, FBXL3, FBXO4, FBXO43, FCGR2B, FERD3L, FGFRL1, FHIT, FIGN, FKBP1B, FLNC, FLOT2, FOS, FREM3, FRMD4A, FUBP3, FYB2, FZD5, GABARAP, GABPA, GABRA5, GAD1, GALNT4, GARIN5B, GBGT1, GCLC, GDF7, GDPD3, GDPGP1, GFI1, GFRA1, GIT1, GLB1L2, GLB1L3, GLCCI1, GLIPR2, GLRX3, GLT8D1, GMPPB, GMPR2, GNA14, GNL3, GNMT, GNS, GOLGA5, GORAB, GPIHBP1, GPR21, GPR61, GPR78, GRIK2, GRIP1, GTF3C4, GYS1, HAL, HARS1, HARS2, HCN4, HDDC2, HEATR4, HEATR9, HEPHL1, HERPUD1, HIP1R, HK1, HMMR, HOXB3, HOXB4, HOXB5, HOXB6, HP, HPR, HSD11B2, HSPA13, HYDIN, ICE1, IDH3A, IDUA, IFT140, IFT20, IFT56, IFT88, IGFBP3, IGFL1, IGFL2, IGFL3, IGSF10, IGSF6, IK, IL4R, INTS8, IP6K1, IRF2BP2, IRF7, IRX6, ITIH1, ITIH3, ITPRIPL1, JAM2, JPH2, JPH4, KANK2, KCNH7, KCNK12, KCTD13, KCTD14, KCTD2, KCTD20, KHDRBS1, KIAA0319, KIAA1549, KIF13A, KIF9, KIR3DL3, KLF2, KLHL18, KLHL32, KLHL6, KLK10, KLK11, KLK7, KLK8, KLK9, KMO, KRT31, KRT32, KRT33B, KRT34, KRT35, KRT37, KRT38, LAG3, LAMTOR5, LCA5, LCE6A, LCP2, LDHA, LDHC, LDLRAD2, LGALS3BP, LGALS4, LGALS7, LGALS7B, LGR4, LHB, LHPP, LHX8, LLGL1, LMX1B, LRATD2, LRCH1, LRFN4, LRIF1, LRP1, LRP2BP, LRRCC1, LRRK1, LRRN2, LRRTM1, LSAMP, LSM8, LTBP3, LTO1, LY6H, LYL1, MACO1, MAGI3, MAP1LC3B2, MAP1S, MAP3K8, MAPK15, MAPK3, MCU, MDH1B, MDM4, MEAK7, MED26, MEIS2, METTL14, MFSD2B, MICU1, MIGA1, MINDY2, MLNR, MMADHC, MMP26, MOGAT1, MORN2, MOXD1, MPPED2, MR1, MRE11, MRGPRX3, MRLN, MRPL11, MTERF2, MTNR1A, MTTP, MUC3A, MUC6, MVB12B, MVD, MX2, MXRA7, MYADML2, MYL11, MYOC, NAALADL1, NAALADL2, NANOS1, NBEAL2, NCAPH, NCOA2, NDUFA12, NDUFA2, NDUFC2, NDUFC2-KCTD14, NEB, NEK4, NFX1, NFYA, NGEF, NGLY1, NHLRC3, NID1, NKX6-1, NLRP1, NOTO, NOTUM, NPBWR1, NPNT, NRG2, NT5DC2, NUCLEOLIN, NUDCD2, NXPE2, NXPE4, OAF, OARD1, OCSTAMP, OR10AG1, OR10V1, OR13J1, OR2A12, OR4A15, OR4A16, OR4A5, OR4C11, OR4C12, OR4C13, OR4C15, OR4C16, OR4C46, OR4C6, OR51B5, OR51B6, OR51L1, OR51M1, OR5AP2, OR5AR1, OR5AS1, OR5D13, OR5D14, OR5D16, OR5D18, OR5F1, OR5I1, OR5J2, OR5L1, OR5L2, OR5M1, OR5M10, OR5M11, OR5M3, OR5M8, OR5M9, OR5T1, OR5T2, OR5T3, OR5V1, OR5W2, OR6B1, OR8H1, OR8H2, OR8H3, OR8I2, OR8J1, OR8J3, OR8K1, OR8K3, OR8K5, OR8U1, OR8U3, OR9G1, OR9G4, OSBPL6, OTP, OVGP1, OXCT1, OXSM, P3H1, P3H4, PALM, PARN, PAX7, PAX9, PBOV1, PBRM1, PC, PCDH10, PCDH8, PCDHA1, PCDHA10, PCDHA11, PCDHA12, PCDHA13, PCDHA2, PCDHA3, PCDHA4, PCDHA5, PCDHA6, PCDHA7, PCDHA8, PCDHA9, PCDHAC1, PCGF5, PCNX4, PCTP, PDCL, PDE7B, PEX6, PGM2, PHAF1, PHF23, PHF3, PHIP, PHRF1, PHTF2, PHYHIP, PIF1, PIK3C2B, PIK3R1, PIM1, PKD1L3, PKNOX1, PLCB1, PLEKHA1, PLEKHH1, PLEKHO2, PMFBP1, POC1B, POC1B-GALNT4, POLA2, POLDIP2, POLI, POLR2K, POLR3D, POLR3K, POM121L12, POU2F1, PPME1, PPP2R3C, PRAC1, PRAC2, PRDM14, PRDM6, PRDM7, PRDX3, PRKACG, PRKAR1A, PRKRA, PRNP, PROSER3, PRPH, PRPSAP1, PRR22, PRRC2C, PSMD11, PSMD12, PSMD14, PSMD7, PSMF1, PTH1R, PTH2R, PTPN13, PTPN23, PTPRG, PVALB, PXT1, PYCR1, QRICH2, RAB28, RAB3B, RAB4A, RABGAP1, RABGGTA, RABL2A, RAD52, RALBP1, RALYL, RAPGEF2, RAPGEF4, RASA3, RBBP4, RBBP6, RBFOX2, RBIS, RBM15, RBM34, RBM45, RC3H2, RCE1, RDM1, RECK, REEP3, RELL1, REPS1, RETREG2, RFESD, RFLNA, RGPD8, RGSL1, RHCE, RHPN2, RILPL1, RIMOC1, RIN2, RIN3, RINT1, RIOX1, RIPOR1, RNASEL, RNF114, RNF144B, RNF146, RNF149, RNF150, RNF166, RNF169, RNF19A, ROPN1L, RP1, RPL32, RPL37, RPL5, RPRM, RPS15A, RRM1, RSAD1, RTN4RL1, RUNX2, RUVBL2, RXFP2, S1PR1, SAAL1, SAC3D1, SACK1E, SACK1H, SART1, SBNO2, SCAF1, SCAP, SCT, SDF4, SEBOX, SEH1L, SEMA4B, SEMA7A, SERPINB7, SERPINE2, SETD2, SFMBT1, SFRP2, SGF29, SH2D3A, SH3RF2, SH3YL1, SHMT1, SHOC1, SIGLEC10, SLAMF1, SLAMF8, SLC10A6, SLC12A3, SLC12A6, SLC16A4, SLC22A16, SLC22A31, SLC22A9, SLC26A1, SLC2A4, SLC35C1, SLC35G5, SLC4A2, SLC5A8, SLC7A7, SLC9D1, SLCO4A1, SLF1, SLFN12L, SLFN5, SLIRP, SLK, SLX1A, SMC2, SMCR8, SMIM17, SNAI1, SNRNP200, SNRNP48, SNRPE, SNURF, SNW1, SNX10, SNX15, SNX27, SNX29, SORL1, SOX11, SOX2, SP140, SP140L, SPACA4, SPAG1, SPATA2, SPATS1, SPCS1, SPDYC, SPINK4, SPRY4, SPTBN2, SREBF1, SREK1, SRR, SSU72, ST7, STARD6, STAU1, STOML3, STRBP, SULT1A1, SULT1A2, SULT2B1, SUPT3H, SVBP, SYNC, SYNDIG1, SYNE2, SYNGAP1, SYNRG, SYT12, TACO1, TAF15, TANC2, TANK, TARS1, TBC1D10B, TBC1D23, TBC1D30, TBC1D5, TBC1D9, TBCE, TBCEL, TBR1, TCF21, TCF25, TDP1, TDP2, TDRD5, TES, TET3, TEX55, TFB2M, TFEC, TFPI2, TGM1, THEMIS, THNSL1, THRSP, THSD7A, THYN1, TIMM10B, TINF2, TLR1, TLR10, TM9SF2, TMC5, TMCO6, TMED2, TMED5, TMEM114, TMEM14A, TMEM151B, TMEM169, TMEM174, TMEM204, TMEM207, TMEM212, TMEM229B, TMEM240, TMEM260, TMEM263, TMEM52, TMEM68, TMEM87B, TMEM97, TMUB1, TNFAIP1, TNFRSF18, TNFRSF4, TNFSF14, TNIK, TNKS, TOM1L2, TOMM20, TOP3A, TOP6BL, TOR1AIP2, TP53I13, TPD52L1, TPRG1, TRAIP, TRHDE, TRIB1, TRIM48, TRIM51, TRIP10, TRMT10A, TROAP, TRPC3, TSGA10IP, TSHZ2, TSLIG1, TSN, TSPO, TSPO2, TSR1, TTC23L, TTL, TUBB3, TUFT1, TUSC3, TXNL1, TXNL4B, UBA7, UBALD2, UBE2H, UBE2W, UBE4A, UBL7, UFSP2, UNG, UQCC5, USH2A, USP33, USP39, USP48, UXS1, VASN, VAV3, VMA12, VNN1, VPS26B, VPS37C, VSTM2B, VTN, WDCP, WDFY4, WDR55, WDR7, WDR77, WNK1, WRAP53, WSCD2, XKR4, XRCC5, YBX1, YBX2, YPEL5, ZBTB16, ZBTB26, ZBTB6, ZBTB8B, ZBTB9, ZC3H6, ZC3H8, ZDHHC1, ZDHHC21, ZDHHC24, ZFP28, ZMAT2, ZMYND11, ZNF135, ZNF175, ZNF181, ZNF207, ZNF30, ZNF302, ZNF333, ZNF334, ZNF337, ZNF397, ZNF415, ZNF423, ZNF451, ZNF470, ZNF48, ZNF551, ZNF552, ZNF564, ZNF578, ZNF605, ZNF606, ZNF706, ZNF746, ZNF771, ZNF776, ZNF808, ZNF84, ZNF862, ZNF883, ZNRD2, ZNRF1, ZNRF4, ZP4, ZPR1, ZRANB2, ZSCAN22, ZSCAN30, ZSCAN4, ZSWIM5, ZZZ3

Column: 41398_2019_402_MOESM7_ESM.xlsx-b_WSpell-Table_S9b_Top_gene-based_associations_p_0_05_detected_with_WSpell
Caption: Supplementary Results: most significant gene-based associations
Genes (1008): A3GALT2, AACS, AARS2, ABCA7, ABCA9, ABCC10, ABCC5, ABCF3, ABHD17A, ABHD6, ABRA, ACAD8, ACHE, ACOT11, ACOX3, ACSM1, ACTL6B, ACTN1, ACTR10, ADAM12, ADAM28, ADAM33, ADCY2, ADCY3, ADCYAP1R1, ADGRB3, ADH1B, ADH6, ADHFE1, ADI1, ADORA2A, ADPRHL1, ADRA1A, AFF4, AFMID, AGK, AKAP10, ALG8, ALKBH1, ALOX12B, ALPK1, AMY2A, ANGPTL7, ANK1, ANKFN1, ANKRD22, ANKRD29, ANKRD37, ANKRD52, ANKRD7, ANKZF1, AP1M2, APBA1, APOBEC2, APOBEC3B, APOL3, ARAP2, ARFGEF2, ARHGAP20, ARHGAP26, ARHGAP5, ARHGEF10, ARL6IP1, ARL6IP4, ARL9, ARMC2, ARRDC5, ART3, ASAH2, ASAP1, ASPSCR1, ATAD3A, ATG4D, ATG9A, ATP6V1F, ATP9B, ATXN1L, AZGP1, B3GAT1, B4GALT5, BAAT, BBS1, BBS7, BCAP29, BEST2, BLTP2, BNC2, BOC, BOD1L1, BORCS5, BRK1, BRSK1, BTC, BTD, BTNL8, C11orf24, C18orf54, C19orf81, C1QTNF7, C1orf115, C1orf146, C1orf50, C21orf140, C4orf17, C5orf15, C6orf120, C6orf62, CA8, CACNG7, CADPS2, CALML6, CAMK2N1, CAP1, CASP9, CCDC12, CCDC136, CCDC17, CCDC170, CCDC172, CCDC178, CCDC73, CCDC85A, CCDC88C, CCL5, CCN2, CCNYL1, CCSAP, CD244, CD2AP, CD37, CD5, CD83, CDH2, CDK20, CDK6, CDKN2D, CEACAM21, CENPA, CENPO, CEPT1, CERCAM, CFAP100, CFAP144, CFAP46, CFAP74, CFAP96, CFTR, CGAS, CHD9, CHIC2, CHMP4A, CHST15, CLDN16, CLDN19, CLDN5, CLEC18A, CLSTN1, CMTM6, CNN2, CNOT6L, CNPY2, CNST, CNTLN, COMP, COPRS, COPS9, COPZ1, COQ10A, COQ4, COQ6, CORO1C, COX6C, CPEB4, CPLANE2, CPNE1, CPSF6, CRAMP1, CREBL2, CRHR2, CRTAC1, CRTAM, CRTC1, CRYGN, CS, CSE1L, CST11, CST2, CST5, CTIF, CTNNA2, CTR9, CXCL1, CXCL2, CYLD, CYP26B1, CYP2E1, CYP3A43, DAPL1, DARS1, DCAF16, DCAF7, DCC, DCT, DCUN1D2, DCUN1D3, DDN, DDX19A, DDX42, DDX55, DEF8, DEGS1, DENND11, DENND1A, DENND6B, DERL2, DHH, DHODH, DHRS13, DHX37, DHX38, DHX58, DIPK1A, DKKL1, DLK2, DLX5, DNAAF5, DNAJC16, DND1, DNHD1, DNM1, DNTT, DOCK9, DOLK, DPP3, DPT, DPYSL2, DRC3, DRC9, DSCAM, DTHD1, DUS3L, DUS4L, DVL3, DYNLRB2, DYRK1A, EAPP, EBF2, EBNA1BP2, EDARADD, EED, EGFR, EIF2B5, EIF3J, EIF4E, EIF4E3, ELOVL7, EMC3, EN1, ENO4, ENTPD5, EPHA1, EPHA7, EPHB4, EPO, ERFE, ERG, ERI2, ERMAP, ERMARD, ERVW-1, ESYT3, EVI5, EXOSC10, EXPH5, EYA1, FAAP100, FABP7, FAM151A, FAM161B, FAM167A, FAM168B, FAM184B, FAM228A, FAM228B, FAM234A, FAM43B, FAM81A, FANCD2, FANCD2OS, FBRS, FBXL12, FBXO4, FBXO42, FBXO43, FCGR2A, FCGR2B, FCGR3A, FCHO2, FDCSP, FERD3L, FGF17, FGF4, FGFRL1, FGL2, FHIT, FJX1, FLNC, FLOT2, FOLR2, FOS, FOXJ1, FOXP1, FRG2B, FRZB, FUT9, FZR1, GABPB2, GABRB3, GALNT4, GALR1, GALR3, GARRE1, GATAD1, GBGT1, GCAT, GCG, GDPD3, GEMIN2, GET3, GFI1, GGACT, GJB6, GLB1L, GLMN, GLRX3, GLYATL3, GNB1, GNB2, GNS, GOLGA2, GPAT4, GPBP1L1, GPNMB, GPR21, GPR4, GPR78, GPT2, GRIP1, GSN, GSTM3, GSTM5, GSTT2, GSTT2B, GTF3A, GTF3C4, GUCY1B1, GUCY2D, GYS2, H1-0, HACL1, HARS1, HARS2, HDDC2, HDIP1, HEATR5A, HEATR5B, HEATR9, HECTD3, HEPHL1, HERC5, HERPUD1, HIKESHI, HINT1, HIRA, HMGN4, HNRNPH1, HOXA2, HOXA3, HOXA4, HOXA5, HOXA6, HOXA7, HOXA9, HP, HPGDS, HPR, HS3ST3B1, HSPA6, HSPB9, ICAM3, ICE2, IDH3A, IDO2, IDUA, IFIT2, IFT20, IFT88, IK, IL23A, IL40, IL6, ILKAP, INSRR, INTS8, IP6K1, IQCJ, IQCJ-SCHIP1, IRX6, IST1, ITGA8, ITPKA, ITSN2, JAML, JHY, JMJD1C, JPH2, KAT2A, KCNB1, KCNH7, KCNIP1, KCNJ3, KCNK1, KCNK12, KCTD21, KDM4C, KIAA0319L, KIAA0825, KIAA1549, KIAA1549L, KIFAP3, KIR3DL3, KIRREL3, KLHL27, KLK10, KLK11, KLK9, KLLN, KLRC4, KLRC4-KLRK1, KLRK1, KMO, KMT2D, KMT5A, KRI1, KRT31, KRT32, KRT38, KRTAP17-1, KRTAP9-2, LAMA3, LAMTOR5, LAP3, LCA5, LCE6A, LCORL, LCP2, LDHA, LDHAL6A, LDHC, LDLRAD2, LELP1, LHX2, LHX8, LIF, LIMD2, LIPM, LMBR1L, LOC728392, LONRF1, LPIN3, LRATD1, LRCH1, LRP2BP, LRRC45, LRRK1, LSM8, LTBP1, LVRN, LYSMD4, LYZL4, MACO1, MAGOH, MALSU1, MANSC1, MAP1S, MAP3K3, MAPK13, MAPK3, MARK1, MARVELD3, MASP2, MATN1, MCTP1, MDM4, MDP1, MEAK7, MED28, MED29, MEGF9, MEIS2, METAP1D, MFSD12, MFSD2B, MGST3, MIF, MINDY2, MIS12, MMD2, MMP1, MMP10, MND1, MPHOSPH9, MPP4, MRPL11, MRPL40, MRPL43, MRPL50, MTCH1, MTERF2, MTIF3, MTOR, MTRF1, MTRFR, MTTP, MUC20, MUC3A, MUL1, MVB12B, MVD, MYADML2, MYL10, MYL6, MYL6B, MYLK3, MYO16, MZT1, N4BP3, NAA35, NAALADL2, NABP2, NADK, NASP, NBEAL2, NCAPG, NCK1, NCOA2, NDUFA5, NDUFAF6, NECAP2, NETO1, NFATC4, NFE2, NFIA, NFYA, NHP2, NLK, NMUR2, NOTUM, NPAS4, NPBWR1, NPIPB15, NPM2, NPNT, NR2F2, NR5A2, NRBP2, NRDC, NRXN1, NUDCD2, NUP188, NVL, NXPE1, NXPE2, NXPE4, OARD1, OGFOD2, OIP5, OR10Z1, OR2L13, OR2L3, OR4A5, OR4C11, OR4C15, OR4C16, OR4C46, OR4C6, OR4K15, OR4P4, OR4S2, OR51B2, OR51B5, OR51B6, OR56A1, OR56A4, OR6B1, OR6K2, OR6K3, OR8U1, OR8U3, OR9K2, ORC6, OSBPL1A, OSM, OTOGL, OTOS, OTP, OXR1, P3H1, PAF1, PAN2, PAPOLG, PARP1, PARP2, PDCD4, PEDS1, PEDS1-UBE2V1, PELI3, PEX11G, PEX13, PHC2, PHF10, PHF20, PHF21B, PHF3, PHYHD1, PHYHIP, PICALM, PIM1, PITPNC1, PITPNM2, PITPNM3, PKD1L3, PKP4, PLEKHA5, PLPPR1, PLXNB2, PMFBP1, PNMA2, PNN, POC1B, POC1B-GALNT4, PODXL, POLD1, POLDIP2, POLR2K, POLR3D, POM121, POM121C, POM121L12, POMC, POP7, POU2F1, POU2F2, POU5F1B, PPIH, PPM1B, PPP1R1C, PPP2R5C, PPP3CA, PPP6R2, PPT1, PRDM7, PRELID2, PRKAA1, PRKAG1, PRKAR1B, PRNP, PRPF8, PRR18, PRR22, PRR9, PRRC2B, PSMD12, PSMD7, PTGER2, PTGER4, PTGR2, PTH1R, PTH2, PTP4A1, PTP4A2, PTPN1, PTPN13, PTPN4, PTPRH, PTRHD1, PUS10, PXDN, PXK, PYCR1, QRICH2, QTMAN, RAB14, RAB27B, RAB28, RAB4A, RAB5C, RABGAP1, RABGGTA, RALBP1, RALGDS, RALYL, RAMP1, RAPGEF2, RAPH1, RASA3, RBBP4, RBFOX2, RBM12, RBM20, RC3H2, RCBTB1, RCOR3, RDM1, REEP3, REL, RFC3, RFXAP, RGS11, RGS5, RHCE, RHEBL1, RHOBTB3, RHPN2, RIN3, RMND5B, RNASEH2B, RNF19A, RNF41, RNPEP, ROGDI, RP1, RPL37, RPS15A, RPS3, RRS1, RSKR, RTN4RL1, RTP5, RWDD2B, RWDD4, S1PR5, SACK1E, SCARB2, SCARF1, SCT, SDF2, SEBOX, SELE, SELL, SEMA3C, SEMA4G, SEMA6C, SERPINE2, SERPINE3, SETX, SFMBT1, SFT2D1, SH3BGRL2, SH3GLB2, SH3RF2, SHANK1, SHISA9, SHOC2, SIAH2, SIGLEC9, SIL1, SIN3B, SIRAL2, SLAMF8, SLC10A6, SLC12A3, SLC12A9, SLC13A1, SLC14A2, SLC16A4, SLC22A9, SLC26A9, SLC27A4, SLC2A2, SLC35E2B, SLC35G2, SLC38A1, SLC39A5, SLC44A1, SLC5A8, SLC67A1, SLC6A16, SLC9A9, SLC9D1, SLCO4A1, SLCO5A1, SMARCAD1, SMIM12, SMIM22, SNORC, SNRPE, SNURF, SNX29, SNX31, SNX6, SOAT1, SORL1, SOX2, SP140L, SPACA4, SPAG1, SPAG16, SPAG4, SPAG5, SPATA33, SPATA6L, SPDYE4, SPDYE5, SPEN, SPINK4, SPINK7, SPINK9, SPMAP2, SPTA1, SPTBN5, SPX, SREBF1, SRFBP1, SRM, SRR, SRRT, SRXN1, SSH1, SSTR5, SSU72, ST7, STARD6, STAT2, STAU1, STIMATE, STIMATE-MUSTN1, STIP1, STK16, STOM, STRBP, STRN, SULT2B1, SULT6B1, SUMO3, SUPT3H, SV2B, SVBP, SWAP70, SWI5, SYBU, SYCE1, SYNC, SYNGR2, SYPL1, SYT5, TACC3, TACO1, TAF15, TANK, TARDBP, TARS1, TBC1D2B, TBC1D5, TBCE, TBCEL, TBX6, TEAD2, TEKTIP1, TES, TEX44, TFB2M, TFEC, TGM1, THNSL2, THUMPD1, THYN1, TIPE2, TK1, TM9SF1, TMCO2, TMED2, TMEFF2, TMEM11, TMEM129, TMEM132C, TMEM207, TMEM237, TMEM240, TMEM263, TMEM268, TMEM41B, TMEM52, TMEM69, TMEM87B, TMEM97, TNFAIP1, TNFAIP8, TNKS, TNRC18, TOM1L2, TRAIP, TRAM1L1, TRAPPC6B, TRIB1, TRIM41, TRIM52, TRIP6, TRMT10A, TRMT44, TRPC3, TRUB2, TSEN15, TSLIG1, TSR1, TSSK4, TTC23L, TTC33, TTC39C, TTC9, TUBA4A, TUBB3, TXNL1, TXNL4B, UAP1, UBE2V1, UBL5, UCK2, UFSP1, UFSP2, UGT2B10, UPB1, UQCC1, UQCRHL, UROD, USP15, USP16, UTP6, VCL, VDAC1, VGLL4, VMA12, VNN1, VPS11, VPS13B, VPS26B, VPS35, VPS37C, VPS53, VTI1A, VTN, WAPL, WDCP, WDR55, WDR7, WDR83, WDR83OS, WNT7A, WWP2, XKR4, XRCC4, YBX1, YBX3, YPEL3, ZAN, ZBTB17, ZBTB26, ZBTB5, ZBTB6, ZC3HAV1L, ZDHHC24, ZDHHC7, ZFHX4, ZFP14, ZFP28, ZFP36, ZFP82, ZMAT2, ZMIZ2, ZMPSTE24, ZNF135, ZNF169, ZNF222, ZNF223, ZNF23, ZNF320, ZNF37A, ZNF391, ZNF397, ZNF410, ZNF423, ZNF443, ZNF470, ZNF480, ZNF610, ZNF709, ZNF737, ZNF766, ZNF821, ZNF845, ZNF880, ZNF883, ZNRF1, ZSCAN1, ZSCAN30, ZSWIM5, ZWINT, ZXDC

Column: 41398_2019_402_MOESM7_ESM.xlsx-c_NWRead-Table_S9c_Top_gene-based_associations_p_0_05_detected_with_NWRead
Caption: Supplementary Results: most significant gene-based associations
Genes (1069): A1CF, AARS2, ABCA7, ABCF3, ABI3BP, ABRA, ABRAXAS2, ACKR5, ACOT13, ACSF2, ACSF3, ACTN3, ACYP2, ADAM32, ADAMTS16, ADCY3, ADCYAP1R1, ADGRA3, ADIRF, AFAP1L1, AFF1, AFTPH, AGAP2, AKAP10, AKIP1, ALDH3B1, ALOXE3, AMH, AMTN, ANGEL1, ANGPTL3, ANKRD13B, ANKRD13D, ANKRD36C, ANKRD37, ANKRD49, ANO7, ANXA13, AOC1, AP2M1, AP3M1, APELA, APIP, APOBEC2, APOL3, APPL1, AQR, ARFIP2, ARHGAP17, ARHGAP20, ARHGEF10, ARHGEF25, ARHGEF33, ARID3B, ARL16, ARL2, ARL4A, ARL6IP1, ARSB, ARSI, ART3, ASB14, ASCL3, ASTN1, ATP11A, ATP6V0E2, ATP6V1B2, ATP9B, AVIL, B4GALT7, BAAT, BAG5, BAZ2B, BBS1, BCAP29, BCCIP, BCDIN3D, BCL2L12, BDP1, BHLHA15, BMAL2, BMERB1, BRD10, BRDT, BRICD5, BROX, BTNL2, C11orf16, C11orf68, C11orf86, C11orf87, C15orf62, C16orf78, C18orf63, C19orf18, C19orf33, C19orf44, C1QTNF12, C1QTNF7, C1S, C1orf87, C4orf36, C5orf46, C6orf118, C6orf62, CABIN1, CACNB1, CACNB3, CACNG4, CALR3, CAMK2A, CAMSAP3, CAND1, CAND2, CANT1, CAPN14, CAPNS1, CARD16, CARD18, CARNS1, CASP1, CASP5, CATSPERD, CATSPERH, CBR4, CBX1, CBX3, CBX4, CCDC12, CCDC136, CCDC149, CCDC15, CCDC167, CCDC172, CCDC34, CCDC88C, CCT7, CD28, CD3D, CD3G, CD4, CD46, CDC42EP2, CDCA5, CDCA7L, CDH10, CDH2, CDK4, CDKL4, CEACAM21, CEP350, CEP63, CER1, CERKL, CFAP184, CGB1, CGB2, CGB5, CHAD, CHD6, CHERP, CHRD, CHRNB2, CHRNG, CHST11, CHST6, CIAO1, CIC, CIDEB, CIITA, CILK1, CIMIP5, CIMIP6, CLCF1, CLDN11, CLDN16, CLEC16A, CLEC3A, CLEC6A, CLIC1, CLK3, CLN5, CLSTN2, CLYBL, CMTR1, CMTR2, CNFN, CNN2, COG5, COL4A3, COPZ2, COQ6, COX7A1, COX7A2L, COXFA4L2, CPT1A, CRAMP1, CRB2, CRHR2, CRTAC1, CRY2, CRYBA4, CRYBB1, CSE1L, CSF1R, CST5, CTDNEP1, CTDSP2, CUBN, CUL3, CXCL10, CXCL11, CXCL5, CXCL9, CYB5A, CYP1A1, CYP26B1, CYP27B1, CYP4V2, DARS1, DCAF4, DCTN4, DDAH2, DDHD1, DDN, DDX52, DECR2, DEF8, DEFA3, DEFB115, DEFB116, DEFB118, DEK, DENND2B, DENND6B, DEPTOR, DES, DESI2, DGCR2, DHH, DHRS12, DHRS4, DHRS4L2, DHX32, DHX38, DIDO1, DIPK1A, DLL1, DLX3, DMP1, DMRTA2, DNAAF9, DNAI1, DNAJC15, DNAJC17, DNAJC25-GNG10, DND1, DNHD1, DOCK7, DOK1, DOLK, DPP3, DPPA5, DPRX, DPY19L4, DRC3, DTX3, DUS3L, DUS4L, DUSP14, DUSP16, DUSP5, DVL3, DYM, DYNAP, DYRK1A, E4F1, ECHDC1, ECHDC3, ECHS1, EDC3, EEF1A2, EEF1AKMT2, EEF1AKMT3, EFCAB6, EFR3B, EGF, EGFL8, EIF1B, EIF2B5, ELANE, ELOVL6, ELP6, EMB, EMC4, ENKUR, ENTPD5, EPHX4, EPS8, EQTN, ERICH1, ETHE1, EVPLL, EYA3, FAAP100, FAF2, FAIM2, FAM161B, FAM181B, FAM187B, FAM219A, FAM234A, FAM43A, FAM53B, FAM91A1, FBXL3, FBXO4, FBXO43, FBXW7, FCHO2, FERD3L, FGA, FGB, FGG, FIGN, FITM2, FLNC, FLT3LG, FNIP2, FOLH1, FOXE1, FOXP1, FRMD4A, FSCN2, FSIP1, FUT8, GABBR1, GAD1, GALNT4, GAPVD1, GAR1, GBGT1, GCHFR, GEM, GFRA1, GID8, GIN1, GJA8, GJB6, GJD2, GLIPR2, GLOD4, GLRX3, GLT8D1, GM2A, GMNN, GNA14, GNB1L, GNG10, GNG4, GNL3, GOLGA1, GORASP2, GOT2, GP1BB, GPAT2, GPATCH1, GPCPD1, GPIHBP1, GPR61, GPRIN1, GPT2, GRAMD1C, GRAMD2A, GRHL1, GRK2, GYS2, H1-4, HACD1, HACD3, HACD4, HARS1, HARS2, HDDC2, HEPACAM2, HEPHL1, HERPUD1, HES7, HESX1, HEXA, HGS, HINT1, HIP1R, HLA-DRA, HLA-DRB5, HMGXB3, HMHB1, HMMR, HNRNPA2B1, HNRNPDL, HOXB3, HOXB4, HOXB5, HOXB6, HOXB7, HOXD10, HS3ST6, HSD17B8, HSPA1A, HSPA1B, HSPA1L, HSPA5, HTR3E, HYCC1, HYDIN, IBSP, ICE1, ICE2, IDH3B, IDO2, IFITM3, IFNA13, IFNA14, IFNA16, IFNA17, IFNA4, IFNA7, IFNAR2, IFT56, IFT88, IGFL2, IGFL3, IK, IKZF2, IL13, IL9, ILKAP, INHBC, INO80D, INTS14, INTS3, INVS, IRF3, IRS1, IRX6, ISM1, ITFG1, ITGB2, ITIH1, ITIH3, ITIH4, ITPRIPL1, JMJD6, JPH4, JSRP1, KANK2, KCNAB1, KCNH7, KCNK12, KCNK6, KCTD5, KDM2A, KHDC3L, KHDRBS1, KIAA0319, KIF9, KIRREL3, KLF15, KLHL18, KLK10, KLK7, KLK8, KLK9, KMT2D, KPLCE, KRT31, KYAT3, L3MBTL4, LAG3, LAMTOR5, LARP4B, LASP1, LCA5, LCE4A, LCE6A, LCN10, LCN6, LCP2, LCT, LDLRAD2, LDLRAD4, LFNG, LGALS3BP, LGR4, LHB, LHPP, LHX8, LIG1, LINS1, LIPM, LMTK2, LMX1B, LOXL2, LRCH1, LRFN4, LRIT3, LRP11, LRP1B, LRRC34, LRRC49, LRRK1, LRRK2, LRRTM1, LSM2, LTB4R, LTB4R2, LY6G6C, LYRM7, LYSET, M1AP, MAK16, MALL, MAP1LC3B2, MAP3K4, MAPK15, MAPK8IP3, MAS1, MATN4, MBD2, MCM6, MCTP2, MDFIC, MEGF8, MEIS2, MEOX1, METAP2, METTL1, MGAM2, MICU2, MIEF2, MMADHC, MMP21, MMP27, MMP8, MOAP1, MOXD1, MPG, MPIG6B, MR1, MRE11, MRPL11, MRPL12, MS4A10, MSC, MSH5, MSL2, MT1HL1, MTERF2, MTNR1A, MTTP, MUC3A, MUC5B, MUC7, MUSTN1, MVD, MXRA7, MYLK3, MYO1A, MYO9A, MYOCD, N4BP2L1, NAALADL1, NAB2, NBEAL2, NCAPH, NCK2, NCOA2, NCOA5, NCR1, NDUFA2, NDUFS8, NECAP1, NEDD9, NEGR1, NEK4, NEMP1, NEU1, NFE2L1, NFE2L3, NFIL3, NFKBIL1, NFYA, NGEF, NGLY1, NKX2-3, NKX3-1, NKX6-1, NLRP1, NLRP4, NLRP7, NOLC1, NOP56, NOSIP, NOTCH4, NOTO, NPAS4, NPBWR1, NPHP1, NPLOC4, NPNT, NR2E3, NR2F1, NR3C2, NRIP3, NT5DC2, NUP188, NXPE2, NXPE4, NXPH4, NYAP2, OAF, OARD1, OOEP, OR13G1, OR4A5, OR4C12, OR4C13, OR4C46, OR51B2, OR51B5, OR51B6, OR51M1, OR5H2, OR5H6, OR5J2, OR5T2, OR6B1, OR8J3, OR8U1, OR8U3, ORC6, OS9, OTOP1, OTP, OVCH1, OXCT1, OXR1, PABPC1, PAFAH1B3, PAG1, PALM, PARP6, PBRM1, PC, PCCB, PCDH7, PCGF5, PCMT1, PCOLCE2, PCP2, PDE10A, PDE4B, PDLIM4, PELI3, PET100, PF4, PGP, PHF7, PHLDB3, PHTF2, PHYHD1, PIGH, PIK3R1, PIM1, PKIG, PKM, PLAG1, PLCB1, PLCD1, PLEKHH1, PLK2, PLK5, PLPPR5, PLRG1, PNLIP, PNPO, POC1B, POC1B-GALNT4, PODXL2, POFUT3, POLD4, POLI, POLR2G, POLR2K, POMC, POMT1, POPDC3, POU2AF3, PPBP, PPIP5K2, PPP1CA, PPP1R1C, PPP2R3A, PPP6C, PPT2, PRADC1, PRDM13, PRDM16, PRDM7, PRDX3, PRKAA1, PRKACG, PRKAG1, PRKAR1A, PRPSAP2, PRR12, PRR15L, PRR18, PRR19, PRR22, PRRC2B, PRRG2, PRRT1, PRSS27, PRTN3, PSG3, PSG8, PSMD14, PSMD7, PTGER2, PTGER3, PTGER4, PTH1R, PTP4A1, PTPN13, PTPN23, PTTG1IP, R3HDM2, RAB11FIP5, RAB28, RAB8A, RABEPK, RAD52, RAD9A, RAI1, RALBP1, RANBP6, RBBP6, RBCK1, RBFOX2, RBM15, RBM20, RBM22, RBMXL1, RBPJL, RCL1, RD3L, RECK, RELCH, RELL1, RFESD, RGPD8, RGS3, RGSL1, RHEBL1, RHOBTB2, RHPN2, RIMBP2, RIMOC1, RING1, RIPPLY3, RLN2, RNASE9, RNASEL, RNF125, RNF146, RNF19A, RNF44, RNGTT, ROBO1, RORA, RPIA, RPL13A, RPL18A, RPL19, RPL35, RPRM, RPRML, RPS15A, RPS23, RPS6KB2, RRAS, RRH, RRM1, RSAD1, RTN4IP1, RTN4RL1, RUNX2, RUVBL2, RWDD3, RXFP2, S1PR3, SAAL1, SAC3D1, SACK1H, SAMD9L, SAPCD1, SCAF1, SCAF4, SCAI, SCAP, SCRN2, SCUBE2, SEL1L, SEL1L3, SEMA7A, SENP2, SENP8, SERINC3, SERPINA2, SERPINB5, SERPINE3, SETBP1, SETD2, SF3A2, SFMBT1, SFT2D1, SFXN3, SFXN5, SH2D3A, SH3RF2, SHCBP1, SHE, SHMT1, SHMT2, SHOC1, SHROOM3, SIGLEC10, SIX3, SKAP1, SLC10A6, SLC12A3, SLC12A6, SLC16A4, SLC22A23, SLC24A1, SLC24A4, SLC25A10, SLC25A24, SLC25A34, SLC26A2, SLC27A3, SLC2A7, SLC35E1, SLC35G5, SLC38A7, SLC39A7, SLC44A4, SLC4A7, SLC60A2, SLC66A3, SLFN5, SLU7, SMC1B, SMCR8, SMG1, SMG6, SMIM12, SMIM7, SMYD5, SNCB, SNCG, SNORC, SNRNP200, SNRNP48, SNX10, SNX11, SNX15, SNX29, SOAT1, SORL1, SOS1, SP140L, SP2, SP6, SPAG1, SPATA31D1, SPATA31D3, SPCS1, SPDYC, SPMIP7, SREBF1, SRL, SRR, SSC4D, SSH3, ST6GALNAC1, STAB1, STAC2, STAC3, STAG1, STAM2, STARD13, STARD6, STARD7, STAT6, STIMATE, STIMATE-MUSTN1, STXBP2, SULT2B1, SUMO3, SUPT3H, SUSD2, SUSD5, SYNRG, SYT12, TAC3, TACO1, TACR2, TANC2, TARP, TBC1D10C, TBC1D14, TBC1D5, TBC1D9, TBCEL, TBX1, TCF7L2, TCIRG1, TDP1, TDP2, TDRD10, TDRD9, TECPR1, TECTB, TEKT4, TEX44, TEX47, TFPI2, TGFB2, TGFBR2, THAP10, THNSL1, THPO, TIGD6, TIMM10B, TLCD3A, TLCD4, TLCD4-RWDD3, TLR1, TM4SF5, TMCO6, TMED9, TMEM127, TMEM132B, TMEM145, TMEM169, TMEM207, TMEM260, TMEM263, TMEM42, TMEM44, TMEM63C, TMEM82, TMEM87B, TMEM9B, TNFAIP8, TNKS, TOM1L2, TOMM7, TOP3A, TPBGL, TPD52L1, TPRA1, TRIB1, TRIB3, TRIM27, TRIM29, TRIM3, TRIM61, TRIP10, TSBP1, TSFM, TSPAN10, TSPAN15, TSPAN31, TSPO, TSPO2, TSR1, TTC33, TTI2, TTLL10, TTLL9, TTPAL, TUBB3, TXNL4B, U2AF1, UBE2G2, UBE2J2, UBE2Q1, UBE2QL1, UBE4A, UBL7, UCK1, UCK2, UGCG, UGGT1, UQCC5, UROS, USP1, USP13, USP18, VARS1, VASH1, VASN, VCL, VPS13B, VPS35, VPS50, VPS53, VSTM2B, VWA7, VWC2, WDR38, WDR55, WDR7, WDR72, WFDC12, WFDC5, XAB2, XRCC5, YBX3, YIF1B, ZBED8, ZBTB16, ZBTB39, ZC3H6, ZC3H8, ZDHHC24, ZFAND5, ZFP1, ZFP14, ZFP28, ZFPL1, ZMAT2, ZMYND11, ZNF181, ZNF217, ZNF239, ZNF24, ZNF30, ZNF302, ZNF334, ZNF397, ZNF430, ZNF470, ZNF568, ZNF606, ZNF644, ZNF746, ZNF770, ZNF777, ZNF808, ZNF862, ZP3, ZPBP, ZSCAN22, ZSCAN30, ZSWIM5
